Paper: PMC4581825
Gene lists read by software from the paper's tables and supplementary files (Rummagene). Names were converted to human gene symbols, whatever the organism studied; row order is not kept.

Column: mmr-12-04-4947.nxml--Gene
Caption: CRC and UC were identified as common genes, and 62 common genes were identified (**Table I**)  Genes common to colorectal cancer and ulcerative colitisAQP8CXCL5MMP3CHI3L1KIAA1199TMEM158CXCL3MMP1CXCL1ABCA8SPP1PSAT1SLC26A2SLC7A11SLC4A4PHLDA1OLFM4MMP7GUCA2BCWH43LCN2REG1ABGNNFE2L3SULF1PRKACBCHP2PTNTRIM29COL1A1CDH3NR5A2HPGDSLCO4A1NXPE4COL1A2PLAUHMGCS2CFBSERPINB5SPINK4CD55MT1MMMP12SGK2SLC17A4PCK1SORDPADI2TNFRSF12AREG1BANK3REG3AEPHX2ABCB1OSBPL1ALOXL2WNT5AENTPD5COL5A2MMP9
Genes (61): CFB, COL1A2, CHP2, PLAU, EPHX2, OLFM4, NXPE4, SLC26A2, SLC17A4, PHLDA1, CWH43, ENTPD5, PCK1, GUCA2B, CXCL5, MMP9, AQP8, MMP7, MT1M, CEMIP, SORD, COL5A2, TRIM29, NR5A2, ABCA8, SLCO4A1, REG1B, TNFRSF12A, MMP12, ANK3, COL1A1, ABCB1, HPGD, BGN, MMP1, SERPINB5, CXCL3, MMP3, HMGCS2, SLC4A4, REG1A, PSAT1, TMEM158, SLC7A11, REG3A, PADI2, WNT5A, CHI3L1, CXCL1, SPINK4, OSBPL1A, SGK2, LCN2, PTN, SULF1, CDH3, LOXL2, SPP1, NFE2L3, PRKACB, CD55
